Paper: PMC10931250
Gene lists read by software from the paper's tables and supplementary files (Rummagene). Names were converted to human gene symbols, whatever the organism studied; row order is not kept.

Column: ijms-25-02485.nxml-Table_1-Gene
Genes (23): HK1 SLC2A1 HK2 GFPT1 ALDOA ENO3 GPI SLC2A3 PGM1 PKM PGK2 GAPDH PFKFB3 ENO1 TPI1 LDHB LDHA ACTB PGM5 PFKM ALDOC G6PD PGK1
